Paper: PMC11534267
Source: Rummagene, which extracts columns of genes from supplementary tables. Genes are given as human symbols even where the study used another organism, and not in the table's order.

Column: pcbi.1011971.s001.pdf-47-Unnamed_14
Genes (9): BANP, GATA1, GATA2, MYC, NR1H3, NR1H4, NR3C1, RUNX1, RUNX2
